Paper: PMC12573468
Gene lists read by software from the paper's tables and supplementary files (Rummagene). Names were converted to human gene symbols, whatever the organism studied; row order is not kept.

Column: JHA2-6-e70173-s001.xlsx-S3-_Male_sex-Unnamed_7
Genes (12): ASXL1, CBL, DDR1, DNMT3A, EZH2, JAK2, RUNX1, SF3B1, SRSF2, TET2, TP53, U2AF1
